Paper: PMC8578046
Source: Rummagene, which extracts columns of genes from supplementary tables. Genes are given as human symbols even where the study used another organism, and not in the table's order.

Column: DataSheet1.xlsx-Sheet4-Unnamed_1
Caption: Click here for additional data file
Genes (9): AKT1, KRAS, ERBB2, EGFR, ALK, IDH1, BRAF, PIK3CA, NRAS

Column: DataSheet1.xlsx-Sheet4-Unnamed_7
Caption: Click here for additional data file
Genes (8): EGFR, ALK, ERBB2, KRAS, PIK3CA, AKT1, KIT, BRAF

Column: DataSheet1.xlsx-Sheet5-Table_S5_The_genes_information_of_38_hotspots_and_519_gene_panel
Caption: Click here for additional data file
Genes (10): ALK, BRAF, CYP2D6, CYP2C19, CYP3A4, BRCA1, CYP2C9, CDA, AKT1, BRCA2

Column: DataSheet1.xlsx-Sheet5-Unnamed_1
Caption: Click here for additional data file
Genes (10): FGFR1, HRAS, GSTP1, EGFR, ERBB2, DPYD, DHFR, ERCC1, FGFR2, ERCC2

Column: DataSheet1.xlsx-Sheet5-Unnamed_2
Caption: Click here for additional data file
Genes (10): KIT, NRAS, NQO1, KRAS, MET, IDH1, NOTCH1, MTHFR, IDH2, PDGFRA

Column: DataSheet1.xlsx-Sheet5-Unnamed_3
Caption: Click here for additional data file
Genes (8): XRCC1, UGT1A1, PIK3CA, TYMS, RRM1, RET, SMAD4, ROS1

Column: DataSheet1.xlsx-Sheet5-Unnamed_5
Caption: Click here for additional data file
Genes (50): BCL6, AKT1, BAP1, AURKA, ABL1, ABL2, BTK, ARID5B, BARD1, BLM, ATR, BCL10, ASXL2, AXL, BRIP1, AR, BTG1, BCL2L1, BIRC3, AXIN1, ARID1B, BRCA2, BCL2, AIP, BRCA1, BRAF, BCL2L11, ARFRP1, APC, ACVR1B, ARID2, ARID1A, BMPR1A, ASXL1, BCL2L2, ATM, ARAF, BBC3, AMER1, ATRX, ANKRD11, BCORL1, B2M, BCOR, BRD4, AKT2, ALK, AKT3, AURKB, AXIN2

Column: DataSheet1.xlsx-Sheet5-Unnamed_6
Caption: Click here for additional data file
Genes (49): CYP19A1, CD79A, CDKN1A, CDKN2C, CCNE1, CARD11, CDK8, CYLD, CASP8, CBR3, CHEK2, CENPA, CD79B, CREBBP, CSF3R, CRLF2, CCND2, CHEK1, CXCR4, CYP2C19, CHD2, CCND3, CYP1B1, CTNNA1, CTNNB1, CHD4, CALR, CDKN2A, CDKN1C, CTLA4, CDH1, CBL, CDK6, CDA, CBFB, CDK4, CD274, CDK12, CDKN2B, CTCF, CRKL, CD276, BUB1, CDC73, CUL3, CSF1R, CDKN1B, CEBPA, CIC

Column: DataSheet1.xlsx-Sheet5-Unnamed_7
Caption: Click here for additional data file
Genes (50): ERCC3, CYP2C9, ELAC2, EGFR, CYP3A4, EPHB1, EIF4A2, ESR1, DDR2, ERCC4, ETV1, EPHA7, EWSR1, DIS3, EXT1, DPYD, DOT1L, DNMT1, EPHA5, ETV6, EIF4E, ERBB3, CYP2C8, EPCAM, EED, ERCC5, DNMT3A, ETV4, DHFR, ERCC2, DCUN1D1, ERRFI1, DICER1, EP300, ERBB4, DNMT3B, EIF1AX, EGFL7, ETV5, ERCC1, DNM2, EXT2, E2F3, ERG, DAXX, DNAJB1, EPHA3, DYNC2H1, ERBB2, CYP2D6

Column: DataSheet1.xlsx-Sheet5-Unnamed_8
Caption: Click here for additional data file
Genes (48): FOXP1, FGFR1, GATA4, FANCF, FOXA1, GNAS, EZH2, FLT3, FANCA, FH, FOXL2, GNA11, FANCL, GLI1, GATA2, FGFR3, FLCN, FANCM, FRS2, FLT4, GNAQ, TENT5C, FUBP1, GNA13, GID4, FGF14, GATA3, FANCC, FGF10, GATA1, FGF6, FGF19, FOXO1, FGF3, FGFR2, FGFR4, FGF23, FAS, FANCE, FGF4, FBXW7, GABRA6, FAT1, FANCD2, FLT1, FANCG, FYN, GATA6

Column: DataSheet1.xlsx-Sheet5-Unnamed_9
Caption: Click here for additional data file
Genes (50): H3C11, H3-3B, H3C4, H3-3A, H3-4, ID3, INSR, H3C10, INHA, IFNGR1, HSD17B3, H3C3, INHBA, H3C7, GSTP1, IRF2, H3C12, HNF1A, HLA-A, IGF1R, IGF1, H3C6, GREM1, IGF2, H2BC5, INPP4A, HSD3B2, IL10, INPP4B, HSD3B1, HGF, HRAS, H3-5, GSK3B, GRM3, IRF4, IDH1, IKBKE, H3C1, GPS2, H1-2, H3C8, ICOSLG, GRIN2A, H3C2, H3C13, HOXB13, IL7R, IKZF1, IDH2

Column: DataSheet1.xlsx-Sheet5-Unnamed_10
Caption: Click here for additional data file
Genes (49): MGA, KIF1B, LATS2, MDM4, LMO1, KMT2B, MEN1, MDM2, KEAP1, KIT, KMT2C, KMT2A, KCNJ5, MALT1, IRS1, KLHL6, MAPK1, JAK3, MAX, IRS2, MAP3K14, MED12, KDM5C, JAK1, KRAS, KDM5A, MET, MCL1, MAP2K2, KLF4, MAP3K13, KDR, JAK2, MAGI2, MAP3K1, MAP2K1, MAPK3, LYN, KEL, LRP1B, MEF2B, KDM6A, KAT6A, MAP2K4, KMT2D, MDC1, LZTR1, JUN, LATS1

Column: DataSheet1.xlsx-Sheet5-Unnamed_11
Caption: Click here for additional data file
Genes (48): MTOR, NRAS, NTRK1, MPL, MYOD1, MYCN, MMP2, MYCL, PAK3, MSH3, NOTCH1, NKX3-1, MST1R, MLH1, NF2, PAK1, NCOA3, NSD1, NFE2L2, MITF, PALB2, NQO1, NOTCH2, MRE11, MSH6, NOTCH4, NOTCH3, MLH3, PARP1, NTRK2, MSH2, NCOR1, NBN, MUC16, MUTYH, NF1, MTHFR, NRG1, NPM1, MST1, NFKBIA, NKX2-1, NEGR1, MSR1, NTRK3, MYC, NUP93, MYD88

Column: DataSheet1.xlsx-Sheet5-Unnamed_12
Caption: Click here for additional data file
Genes (50): PIK3R2, PRKDC, PRKCI, PIK3CB, PSMD4, PTPRD, PGR, PPP6C, PTPRT, PNRC1, PDK1, PIM1, RAD21, PRSS1, PIK3C2B, PDCD1, RAB35, PRSS8, PPM1D, PTEN, PIK3R1, PDCD1LG2, PRDM1, PDPK1, RAC1, PIK3C3, PBRM1, PPP2R1A, QKI, PTPN11, PIK3C2G, POLE, PMS2, PTPRS, PIK3R3, PHOX2B, PMS1, PIK3CD, PRKAR1A, PIK3CA, PAX5, PDGFRB, POLD1, PTCH1, PDGFRA, PMAIP1, PIK3CG, PREX2, PLK2, PLCG2

Column: DataSheet1.xlsx-Sheet5-Unnamed_13
Caption: Click here for additional data file
Genes (50): SH2D1A, COP1, RAD50, RHOA, SH2B3, RPTOR, SMAD2, RARA, ROS1, RYR2, SMARCA4, RNASEL, SMAD4, RECQL4, RB1, RAD54L, RPS6KA4, RBM10, SDHA, RRM1, RASA1, SLIT1, RANBP2, RUNX1T1, RHEB, REL, SHQ1, RNF43, RYBP, SMARCD1, SDHC, RAD51, SF3B1, SLC28A3, RIT1, RAD51C, SETD2, RAD51D, SLIT2, RET, SMAD3, RPS6KB2, SDHB, RAF1, SMARCB1, RUNX1, SDHAF2, SDHD, RICTOR, RAD52

Column: DataSheet1.xlsx-Sheet5-Unnamed_14
Caption: Click here for additional data file
Genes (49): TSC2, TBX3, TP63, TSC1, SOCS1, STAG2, STAT5B, TMEM127, TSHR, TAF1, SRC, SPINK1, TNFRSF14, SUZ12, TOP1, SRSF2, SPOP, TP53, SNCAIP, TERT, SUFU, SOX17, SPEN, TET2, STAT5A, TCF3, TGFBR1, SOD2, STK40, TTN, TMPRSS2, TET1, STK11, TRAF7, U2AF1, SOX10, TGFBR2, TOP2A, TNFAIP3, SOX2, TCF7L2, SMO, SRD5A2, SYNE1, SOX9, SPTA1, TYMS, SYK, STAT3

Column: DataSheet1.xlsx-Sheet5-Unnamed_15
Caption: Click here for additional data file
Genes (19): XRCC1, VHL, UMPS, ZBTB2, ZNF703, YAP1, ZNF217, XPC, XIAP, VEGFA, ZFHX3, CCN6, UGT1A1, VTCN1, XRCC2, ZRSR2, YES1, WT1, UGT1A9
